Paper: PMC8980718 (part 3 of 3)
Gene lists read by software from the paper's tables and supplementary files (Rummagene). Names were converted to human gene symbols, whatever the organism studied; row order is not kept.

Column: DataSheet1.xlsx-Supplemental_Table_S7-symbol
Caption: Click here for additional data file
Genes (714): ABCA1, ABI3BP, ACADL, ACSM1, ACSM3, ACSS3, ACTA2, ACTG2, ACTR3C, ADA2, ADAM23, ADAMTS14, ADAMTS2, ADAMTS6, ADAMTS7, ADAMTS9, ADAP2, ADGRA2, ADGRA3, ADGRB2, ADIRF, ADM, ADM2, ADRB2, AEBP1, AFF3, AGTR1, AHRR, AIF1L, AK4, AKAP7, AKR1B10, ALDH1A2, ALG10B, ALG6, AMZ1, ANKRD2, ANKRD35, ANKRD44, ANKRD7, ANKS1B, ANKS6, ANO5, ANO8, ANTXR2, ANXA10, ANXA8L1, AP1M2, APBB1IP, APOL1, ARHGAP22, ARHGEF4, ARID5B, ARL17A, ARL4A, ARRDC4, ARSB, ART4, ASS1, ATF7IP2, ATP10A, ATP2A3, ATP2B4, AVEN, B3GALT6, B3GNT4, B3GNT7, B4GALNT4, BAALC, BANK1, BBS5, BDKRB1, BDP1, BMPER, BRD9, BST1, BTBD6, C1QBP, C1orf116, C1orf54, C2CD4A, C3orf70, C4orf33, C4orf36, C5orf46, C9orf72, CACNA2D4, CACNB3, CACNG8, CADPS, CALHM6, CAMK1D, CAMK2N2, CAVIN4, CBARP, CCDC152, CCDC80, CCL20, CCNA1, CCRL2, CD109, CD163L1, CD69, CD96, CDA, CDC42BPG, CDC42EP3, CDCA7L, CDH4, CDH5, CDH6, CDH8, CDK15, CDK18, CDKN1C, CEBPD, CENPV, CERS1, CFAP57, CFI, CGNL1, CHCHD10, CHN1, CHORDC1, CHRM3, CLCN7, CLDN16, CLEC4E, CLIC3, CLMB, CLU, CNGA1, CNTN1, CNTN5, CNTRL, COL1A2, COL3A1, COL5A1, COL5A3, COL6A3, COX7A1, CPNE8, CPXM2, CRACR2A, CRHBP, CRTC2, CSPG4, CSRNP3, CTHRC1, CTNNAL1, CTSS, CTXN1, CXCL1, CXCL12, CYB5R2, CYP1B1, CYP24A1, CYP2S1, CYP4X1, DCHS1, DCN, DDR2, DDX51, DEFB4A, DGKI, DIAPH3, DIRAS3, DLX1, DLX2, DMRTA1, DNAAF3, DNAH5, DNAJA1, DNAJC12, DNAJC22, DNASE1L2, DOC2B, DOCK2, DOK5, DPYSL3, DPYSL4, DRC10, DRC11, DSCAML1, DUOX2, DUS1L, ECHDC3, ECSCR, EDN1, EEF1A2, EFEMP1, EGLN3, EHBP1L1, EHF, EID3, EIF3E, EIF5AL1, ELFN1, ELFN2, EMB, EMILIN1, ENPP2, ENTREP2, EPAS1, EPB41L3, EPCAM, ESAM, ESM1, FABP4, FAM167B, FAM24B, FAM43A, FAM89B, FAP, FASTKD3, FBLN1, FBRSL1, FBXO2, FEZ1, FGF18, FGF20, FIBCD1, FILIP1, FLG, FLI1, FLT1, FNDC4, FOLR1, FOXA3, FOXF1, FOXL1, FOXL2, FOXO1, FOXO6, FRAT1, FRZB, FST, FUT4, FUT9, FZD10, FZD4, FZD8, GAL, GALNT12, GALNT18, GALNT3, GALNT9, GAS2L3, GBP1, GCNT3, GDF5, GDF6, GFPT2, GFRA1, GP6, GPR68, GPRC5B, GRIN2B, GSTO2, GSTT2B, GUCA1C, HABP2, HACD4, HAND2, HAPLN1, HAS2, HAVCR1, HDAC5, HECW2, HES2, HES6, HHEX, HHIP, HIC1, HIF3A, HLA-DMB, HLA-DPA1, HOPX, HOXA6, HOXA7, HOXD10, HRH2, HSPH1, HTRA1, ICAM1, ID2, IGFBP5, IGFL4, IGFN1, IL1A, IL1B, IL31RA, IL33, IL4I1, ILDR2, INPP4B, INPP5D, IRS2, IRX3, ISG20, ISL2, ISOC2, ITGA1, ITGA2, ITGA4, ITGB3BP, ITGBL1, ITM2C, ITPKA, ITPRID2, JAM3, JPH1, JPH2, KCNG1, KCNIP4, KCNK6, KCNN3, KCNQ4, KDSR, KIF18A, KIF1A, KIF20B, KIF5A, KIF5C, KIFC2, KIT, KLF10, KLF2, KLHDC8A, KLHL14, KLHL17, KRCC1, KRT23, KRT32, KRT34, KRT7, KRT81, KRT86, KRTAP1-1, KRTAP2-3, KRTAP4-8, LDHA, LDLR, LDLRAD4, LHFPL6, LIN7A, LIPG, LLGL1, LMO2, LRAT, LRIG1, LRRC3, LRRC37A, LRRC61, LSAMP, LSP1, LTBP1, LTBP3, LXN, LYL1, LZTS1, MACC1, MAFF, MAPK13, MAST1, MCUR1, MDGA1, MED7, MFAP2, MFAP5, MFHAS1, MGAT4B, MGP, MGST1, MIMS2, MITF, MMP11, MMP14, MMP17, MMP7, MNX1, MR1, MRGPRF, MRPL50, MSC, MT1H, MT1M, MT1X, MTMR7, MXRA8, MYBL1, MYCBP, MYCT1, MYL9, MYLIP, MYOCD, MYOZ2, MYPOP, MYRF, NAGLU, NBPF19, NCF1, NCMAP, NDRG4, NEDD4, NEFH, NES, NEURL3, NFATC4, NID2, NINL, NIPAL1, NLRP1, NMB, NMNAT3, NNAT, NOMO1, NOTCH3, NOVA2, NOXA1, NPPB, NPW, NR0B2, NRG3, NRROS, NSG1, NT5DC2, NTF3, NTN1, NTSR1, NUDT12, OAS1, ODC1, OGDHL, OLFML3, OLR1, OPCML, OR7D2, OTOA, OTUD1, P3H1, PAMR1, PAPPA, PARP12, PARVB, PAX6, PCDH10, PDE11A, PDE1C, PDLIM3, PDPN, PEG10, PF4, PGBD5, PGCKA1, PHYHD1, PID1, PIM3, PITPNA, PITPNC1, PITX1, PITX2, PIWIL4, PKN1, PKP3, PLAC8, PLAC9, PLAGL1, PLAT, PLCE1, PLCG2, PLEKHG4B, PLEKHO1, PLIN2, PLN, PLPP2, PLPP3, PLPP7, PLTP, PLXNB1, PMM2, PNN, PNOC, PODXL, POPDC3, POSTN, POU2F2, POU3F3, PPP1R14B, PRIMPOL, PRKCE, PRKCG, PRKG1, PRR15, PRRX1, PRSS16, PRUNE2, PSG5, PSG9, PTGIR, PTGR3, PTOV1, PTPRK, PTX3, PXDN, QPRT, RAB17, RAB31, RALBP1, RAPGEF3, RARB, RARRES1, RARS1, RASA1, RASGRP2, RASGRP3, RBKS, RCOR2, RELB, RFLNB, RGCC, RGS22, RGS4, RGS5, RIIAD1, RIMS2, RND2, RNF152, RNF166, RPP25, RSRP1, RTTN, S100A4, S1PR5, SAA1, SALL4, SAMD14, SBK1, SBNO2, SBSPON, SCAMP5, SCD5, SCG5, SCN1B, SCN9A, SCTR, SCX, SEC14L6, SEMA3E, SEMA5A, SEPHS2, SERPINA9, SERPINE1, SGCD, SH2D4A, SH3PXD2A, SHC2, SHC3, SHF, SHH, SIX1, SLAMF7, SLC15A1, SLC16A12, SLC16A4, SLC17A3, SLC22A3, SLC25A33, SLC26A2, SLC48A1, SLC49A3, SLC4A11, SLC5A3, SLC66A2, SLC6A15, SLC7A14, SLC7A2, SLCO5A1, SLIT2, SLN, SMAD9, SMCO4, SMOC1, SNORC, SNW1, SOAT2, SORBS2, SORCS3, SOX17, SPINT1, SPMIP8, SPON1, SPRR2A, SPSB1, SQLE, SREBF1, SRGN, SSBP4, ST6GAL2, ST6GALNAC1, ST6GALNAC5, STAC, STARD10, STMN3, STON1-GTF2A1L, STX11, SUB1, SULF1, SULT1A3, SULT1B1, SULT1C4, SULT1E1, SYNPO2, SYT13, SYT16, SYTL2, TAL2, TAMALIN, TAPBPL, TBX2, TCAF2, TEK, TENT5A, TESC, TEX29, TFAP2A, TFPI2, TGFA, TGM2, THAP11, THBS2, THEM6, THY1, TIMP3, TIPE3, TLE2, TM4SF18, TM6SF1, TMEM132A, TMEM132D, TMEM154, TMEM158, TMEM163, TMEM178A, TMEM204, TMEM40, TMEM51, TMEM59L, TMEM88, TMEM92, TMEM97, TMPRSS2, TNFAIP3, TNFAIP6, TNFRSF25, TOX3, TRAF4, TRAM1, TRAPPC4, TRIM46, TRIM58, TRIM7, TSHZ2, TSPAN33, TTN, TWIST1, TWIST2, TXNIP, TXNL4A, UBALD2, UBE2L6, UBE2S, UGT1A1, UNC13A, UNCX, UPK1B, VASH1, VAT1L, VAX2, VEGFB, VGF, VSIR, VSNL1, VSTM1, VSTM2L, VWA1, WNT7A, WNT9A, XRCC4, XYLT1, YRDC, ZBED2, ZBED3, ZBED6, ZFP36L2, ZFP37, ZFPM2, ZMYM1, ZMYND19, ZNF20, ZNF358, ZNF391, ZNF415, ZNF486, ZNF506, ZNF513, ZNF516, ZNF578, ZNF626, ZNF681, ZNF85, ZNF853, ZNF865, ZNF93

Column: DataSheet1.xlsx-Supplemental_Table_S8-Gene_ID
Caption: Click here for additional data file
Genes (892): ACAA1, ACACB, ACSF2, ACSM3, ACTG2, ADA2, ADAMTS12, ADAMTS14, ADAMTS16, ADAMTS6, ADAMTS9, ADAP2, ADGRB2, ADGRG1, ADGRL1, ADM, ADRB2, AFAP1, AFAP1L1, AFG3L2, AGPAT5, AHRR, AHSA1, AIMP2, AJM1, AKAP12, AKAP8, AKNAD1, AKR1C2, ALDH1A3, ALYREF, AMZ1, ANG, ANK1, ANKRD10, ANKRD13B, ANKRD16, ANKRD30B, ANKRD35, ANKRD44, ANO5, ANXA10, ANXA8L1, AOX1, AP1M2, APCDD1L, APIP, APLP1, APOBEC3C, APOL1, AQP11, ARHGAP10, ARHGAP26, ARHGAP29, ARHGAP40, ARK2C, ARL10, ASB2, ASS1, ATAD3A, ATF3, ATF7IP2, ATOH8, ATP9A, AVEN, B3GNT8, B4GALNT1, BAAT, BAIAP2L2, BCHE, BCL2, BCL7C, BEST1, BMAL2, BMP2, BMP4, BOP1, BRD9, BRI3BP, BSPRY, BST2, C11orf98, C14orf132, C17orf114, C1QBP, C1orf56, C2CD4A, C2CD4B, C5orf46, C8orf34, CA12, CABYR, CACFD1, CACNA1H, CACNG8, CADM1, CALB2, CALCB, CALHM5, CALHM6, CALM1, CAMK1D, CAMK4, CARMIL2, CARS2, CASP4, CAVIN2, CCDC13, CCDC137, CCDC183, CCDC61, CCDC69, CCDC80, CCK, CCL26, CCN3, CCT5, CCZ1B, CD69, CD96, CDC42EP3, CDH3, CDIP1, CDK14, CDK18, CDK9, CDKL1, CDKL4, CDKN1A, CDKN1C, CDKN2B, CEMIP, CENPV, CEP76, CERS4, CFAP221, CFAP298, CFAP46, CFH, CGAS, CGN, CHCHD10, CHRNA5, CHRNB1, CHST11, CIAPIN1, CLDN16, CLDN3, CLEC11A, CLEC4E, CLIC3, CLMB, CLMP, CLU, CMKLR2, CNIH3, CNTN1, CNTN5, COL16A1, COL25A1, COL4A4, COL5A1, COL5A2, COL7A1, COL8A1, COLEC12, COPG2, COQ2, CORO1A, COXFA4L2, CPA4, CPE, CPT1C, CRABP2, CRISPLD2, CRNKL1, CRYAB, CRYM, CSPG4, CST6, CTNNA2, CXCL14, CXCL5, CXCL8, CYBRD1, CYC1, CYP1B1, CYP24A1, CYS1, CYTIP, CYTL1, CYYR1, DAAM2, DAPL1, DCN, DDIT4L, DDX27, DENND6B, DGAT1, DGCR6, DGKG, DGKI, DHRS2, DHRS3, DIRAS1, DLX1, DLX2, DMRTA1, DNAH5, DNAH7, DNAJA1, DNAJC12, DNAJC22, DOC2B, DOCK4, DOHH, DOK7, DSCAML1, DUS1L, DYNC1LI1, DYNC2H1, DYSF, E2F5, EBF3, EBI3, EBNA1BP2, ECHDC3, EDIL3, EEF1A1, EEF1AKMT3, EFHD2, EFNB2, EGR1, EHD3, EID1, EIF2B3, EIF3E, EIF3F, EIF3L, EIF4A3, EIF5A, EIF5AL1, ELAPOR1, ELOVL6, ENAM, ENDOG, ENOSF1, ENTR1, EPAS1, EPB41L2, EPB41L3, EPCAM, EPS8L1, ERAP2, ERBB4, ERC1, ERFE, ESPNL, ETS1, ETV7, FA2H, FABP6, FADS2, FAM171A1, FAM184B, FAM228B, FAM241A, FAM24B, FAM43A, FAM43B, FBLN5, FBXL16, FBXL6, FERMT1, FGF11, FHOD3, FIBCD1, FILIP1, FKBP1B, FLG, FN1, FNIP1, FOXA1, FOXA3, FOXG1, FOXN2, FOXN3, FOXO1, FOXS1, FPR1, FST, FTH1, FTL, FUT4, FXYD2, FXYD6, FZD10, FZD7, GABARAPL1, GAL, GALNT5, GART, GDF15, GDNF, GJB3, GLB1L2, GLDC, GLI2, GLIS1, GLMN, GLP2R, GNB4, GNG4, GNG7, GPR153, GPR160, GPR35, GPRIN3, GRB14, GREM1, GRHL3, GRK6, GRPEL1, GSG1L, GSPT1, GSTM4, GSTO2, GTF2F1, GUCY1A1, H1-1, H1-3, H1-4, H1-5, H2AC12, H2AC13, H2AC14, H2AC15, H2AC17, H2AC20, H2BC21, HABP2, HACL1, HCFC1R1, HDHD2, HDHD5, HES2, HES6, HES7, HHAT, HHEX, HIF1A, HLA-A, HLA-DMA, HLA-DMB, HLA-DPB1, HLX, HMCN1, HNRNPAB, HNRNPD, HOMER2, HOXA2, HOXC11, HOXD1, HOXD11, HRH2, HS3ST3B1, HSD17B14, HSD17B6, HSD3B7, HSF2BP, HSP90AB1, HSPA9, HSPD1, HTRA1, HYDIN, ICAM1, ICAM2, ID2, ID4, IER2, IFI44, IFI44L, IGDCC4, IGF2, IGFBP4, IGFL2, IHO1, IL11RA, IL1A, IL23A, IL31RA, IL4I1, IMMT, INHBB, INKA2, INO80C, INPP1, INPP4B, IRS2, IRX3, IRX5, ITGA2, ITGA4, ITGA6, JAG1, JAG2, JAZF1, JCAD, JPH1, JPH2, JUNB, KCNMA1, KCNS3, KCTD16, KHDC1, KIF12, KIF18A, KITLG, KLF5, KLHDC8A, KRCC1, KREMEN2, KRT23, KRT32, KRT34, KRT81, KRTAP1-1, KRTAP4-8, LAD1, LAMC2, LBX2, LCN2, LETMD1, LGALS3, LHFPL2, LHFPL6, LINGO2, LIPG, LIPH, LITAF, LMCD1, LOX, LOXL4, LPCAT1, LPCAT2, LRFN5, LRP1, LRRC3, LRRC31, LRRC32, LRRC4C, LRRC61, LRTM1, LSP1, LUC7L, LUM, LY6E, LY96, LYNX1, LYPD6B, LYRM9, MAF, MALT1, MAP1A, MAP2, MAP3K7CL, MAPK13, MARCHF3, MAST3, MATN2, MBLAC1, MCAT, MCUB, MCUR1, MDGA1, ME2, MEGF6, MFGE8, MGARP, MGAT5B, MICA, MIMS1, MINDY4, MIPEP, MLKL, MMP2, MMP23B, MMP7, MMP9, MN1, MNX1, MOK, MR1, MRC2, MREG, MRPL39, MRPS6, MSC, MTAP, MTARC1, MTARC2, MTERF3, MXRA8, MYBPC2, MYH15, MYL12A, MYO1F, NANS, NAPG, NAPSA, NARS1, NATD1, NCALD, NCKAP5, NCMAP, NDST1, NEFH, NEK10, NES, NETO2, NEURL3, NFKBIE, NHLRC3, NIBAN1, NID1, NNAT, NOLC1, NOP58, NOS1, NOTCH3, NOVA1, NPAS2, NPC2, NPNT, NPW, NR2F1, NRG1, NRG2, NRG3, NRROS, NTF3, NTF4, NUCLEOLIN, NUDCD1, NUDT14, NUPR1, NXN, NYAP2, ODC1, OLFML3, OR7D2, ORAI3, P2RX6, P4HA3, PA2G4, PAK1IP1, PALM, PARD6G, PARP12, PARVB, PAX6, PBX4, PCDH17, PCOLCE2, PCSK5, PDCD11, PDCD2, PDCD2L, PDE4D, PDGFRB, PDGFRL, PDLIM1, PDLIM2, PDLIM3, PDPN, PDSS1, PDXK, PF4V1, PGAM5, PGAP4, PGCKA1, PHKG1, PID1, PITPNC1, PITX3, PLAAT1, PLAU, PLAUR, PLCG2, PLCH2, PLCXD2, PLEKHG4B, PLIN2, PLPPR2, PLS1, PLTP, PMAIP1, PMM2, PNO1, PNP, PNPT1, POGLUT3, POLD4, POLR1G, POLR3G, POU3F3, POU5F1, PPAT, PPP1R14B, PPP1R14C, PPP1R35, PPP4R1, PRAME, PRCD, PREX2, PRKCE, PRKG2, PROSER2, PRUNE2, PSCA, PSG1, PSG2, PSG5, PSG7, PSG9, PSIP1, PSMD13, PSMD2, PSORS1C1, PSPC1, PTCHD4, PTGER1, PTGER3, PTGES2, PTGR3, PTH1R, PTP4A3, PTPRB, PTPRD, PTPRS, PTX3, PUS1, PXYLP1, QTRT2, RAB31, RALBP1, RAPGEF5, RARB, RASD1, RASD2, RASGRF2, RASGRP3, RASSF6, RASSF8, RBM19, RBM22, RBM28, RCAN3, RCN3, RDH10, RELB, RELCH, RGL1, RGMA, RGS14, RHEX, RIC3, RINL, RND2, RNF144B, RORA, RRP36, RTN4R, RUVBL1, RYR3, S100A3, S100A4, S1PR1, SAA1, SAA2, SACK1B, SAFB, SAMD14, SAMD15, SAMD3, SAMD9, SATB1, SCAMP5, SCD, SCEL, SCG2, SCIN, SCN2A, SCN9A, SDR42E1, SEC14L6, SEH1L, SELPLG, SEMA6A, SEMA7A, SEPTIN1, SERINC2, SERPINB8, SET, SFRP1, SGIP1, SGK1, SGPP2, SHC2, SHISA4, SHOX2, SIPA1L2, SKAP1, SLAMF7, SLBP, SLC14A1, SLC17A3, SLC1A3, SLC22A17, SLC25A33, SLC25A41, SLC2A10, SLC2A3, SLC35F3, SLC35G2, SLC48A1, SLC49A3, SLC5A3, SLC66A2, SLC6A16, SLC6A6, SLC7A14, SLC7A5, SLCO2A1, SLCO3A1, SLIT2, SLK, SMCHD1, SMCO3, SMCO4, SMIM24, SMOC1, SMPD1, SMPDL3B, SNAP25, SNCA, SOCS2, SOD3, SOX17, SPAG17, SPATA6L, SPATS2, SPINK1, SPINT1, SPIRE1, SPON1, SPON2, SRGN, SRM, SSC5D, SSX2IP, ST8SIA1, STAT4, STC2, STK33, STK39, STMN3, STOM, STON1-GTF2A1L, STON2, STOX2, STX11, SUGCT, SULT1C4, SULT2B1, SUPT16H, SUSD4, SVEP1, SYBU, SYNGR1, SYNPO, SYT12, TAF1B, TAF4B, TAF5, TAPBPL, TCF21, TESC, TFAP2A, TFAP2B, TFB2M, TFCP2L1, TFF3, TFPI2, TG, THBS2, THNSL2, THOC1, THY1, TIGD6, TIMM29, TLX3, TMEM106C, TMEM154, TMEM156, TMEM163, TMEM200A, TMEM220, TMEM233, TMEM253, TMEM38A, TMEM40, TMEM45A, TMEM8B, TMEM92, TMPRSS7, TNFRSF11B, TNFSF15, TNIP2, TOM1L2, TOMM40, TOX3, TP53I11, TPM2, TRABD2B, TRAF1, TRAM1, TRIM22, TRIM55, TRIM7, TRIM71, TRPM4, TSPAN33, TSR3, TTC39C, TTC4, TTC6, TTLL10, TTR, TWNK, TXK, TXNL1, TXNL4A, TYMS, UBA5, UBD, UBE2L6, UBE2M, UBE2S, UCP2, UGT2B7, UNC5B, UNC5D, UNCX, UPK1B, UPK2, UPK3BL1, USP14, UTP3, UTP6, VAMP1, VAV3, VGF, VSIR, VWA1, VWCE, WBP2NL, WDR3, WDR43, WFS1, WIPI1, WNT10A, WNT7A, XRCC5, YBX3, YES1, YRDC, ZBTB44, ZFP36L2, ZG16B, ZNF20, ZNF24, ZNF296, ZNF415, ZNF486, ZNF492, ZNF578, ZNF717, ZNF724, ZNF92, ZP1, ZP3

Column: DataSheet1.xlsx-Supplemental_Table_S8-symbol
Caption: Click here for additional data file
Genes (887): ACAA1, ACACB, ACSF2, ACSM3, ACTG2, ADA2, ADAMTS12, ADAMTS14, ADAMTS16, ADAMTS6, ADAMTS9, ADAP2, ADGRB2, ADGRG1, ADGRL1, ADM, ADRB2, AFAP1, AFAP1L1, AFG3L2, AGPAT5, AHRR, AHSA1, AIMP2, AJM1, AKAP12, AKAP8, AKNAD1, AKR1C2, ALDH1A3, ALYREF, AMZ1, ANG, ANK1, ANKRD10, ANKRD13B, ANKRD16, ANKRD30B, ANKRD35, ANKRD44, ANO5, ANXA10, ANXA8, ANXA8L1, AOX1, AP1M2, APCDD1L, APIP, APLP1, APOBEC3C, APOL1, AQP11, ARHGAP10, ARHGAP26, ARHGAP29, ARHGAP40, ARK2C, ARL10, ASB2, ASS1, ATAD3A, ATF3, ATF7IP2, ATOH8, ATP9A, AVEN, B3GNT8, B4GALNT1, BAAT, BAIAP2L2, BCHE, BCL2, BCL7C, BEST1, BMAL2, BMP2, BMP4, BOP1, BRD9, BRI3BP, BSPRY, BST2, C11orf98, C14orf132, C1QBP, C1orf56, C2CD4A, C2CD4B, C5orf46, C8orf34, CA12, CABYR, CACFD1, CACNA1H, CACNG8, CADM1, CALB2, CALCB, CALHM5, CALHM6, CALM1, CAMK1D, CAMK4, CARMIL2, CARS2, CASP4, CAVIN2, CCDC13, CCDC137, CCDC183, CCDC61, CCDC69, CCDC80, CCK, CCL26, CCT5, CCZ1B, CD69, CD96, CDC42EP3, CDH3, CDIP1, CDK14, CDK18, CDK9, CDKL1, CDKL4, CDKN1A, CDKN1C, CDKN2B, CEMIP, CENPV, CEP76, CERS4, CFAP221, CFAP298, CFAP46, CFH, CGAS, CGN, CHCHD10, CHRNA5, CHRNB1, CHST11, CIAPIN1, CLDN16, CLDN3, CLEC11A, CLEC4E, CLIC3, CLMB, CLMP, CLU, CMKLR2, CNIH3, CNTN1, CNTN5, COL16A1, COL25A1, COL4A4, COL5A1, COL5A2, COL7A1, COL8A1, COLEC12, COPG2, COQ2, CORO1A, COXFA4L2, CPA4, CPE, CPT1C, CRABP2, CRISPLD2, CRNKL1, CRYAB, CRYM, CSPG4, CST6, CTNNA2, CXCL14, CXCL5, CXCL8, CYB561D2, CYBRD1, CYC1, CYP1B1, CYP24A1, CYS1, CYTIP, CYTL1, CYYR1, DAAM2, DAPL1, DCN, DDIT4L, DDX27, DENND6B, DGAT1, DGCR6, DGKG, DGKI, DHRS2, DHRS3, DIRAS1, DLX1, DLX2, DMRTA1, DNAH5, DNAH7, DNAJA1, DNAJC12, DNAJC22, DOC2B, DOCK4, DOHH, DOK7, DSCAML1, DUS1L, DYNC1LI1, DYNC2H1, DYSF, E2F5, EBF3, EBI3, EBNA1BP2, ECHDC3, EDIL3, EEF1A1, EEF1AKMT3, EFHD2, EFNB2, EGR1, EHD3, EID1, EIF2B3, EIF3E, EIF3F, EIF3L, EIF4A3, EIF5A, EIF5AL1, ELAPOR1, ELOVL6, ENAM, ENDOG, ENOSF1, ENTR1, EPAS1, EPB41L2, EPB41L3, EPCAM, EPS8L1, ERAP2, ERBB4, ERC1, ERFE, ESPNL, ETS1, ETV7, FA2H, FABP6, FADS2, FAM171A1, FAM184B, FAM228B, FAM241A, FAM24B, FAM43A, FAM43B, FBLN5, FBXL16, FBXL6, FERMT1, FGF11, FHOD3, FIBCD1, FILIP1, FKBP1B, FLG, FN1, FNIP1, FOXA1, FOXA3, FOXG1, FOXN2, FOXN3, FOXO1, FOXS1, FPR1, FST, FTH1, FTL, FUT4, FXYD2, FXYD6, FZD10, FZD7, GABARAPL1, GAL, GALNT5, GART, GDF15, GDNF, GJB3, GLB1L2, GLDC, GLI2, GLIS1, GLMN, GLP2R, GNB4, GNG4, GNG7, GPR153, GPR160, GPR35, GPRIN3, GRB14, GREM1, GRHL3, GRK6, GRPEL1, GSG1L, GSPT1, GSTM4, GSTO2, GTF2F1, GUCY1A1, H1-1, H1-3, H1-4, H1-5, H2AC12, H2AC13, H2AC14, H2AC15, H2AC17, H2AC20, H2BC21, HABP2, HACL1, HCFC1R1, HDHD2, HDHD5, HES2, HES6, HES7, HHAT, HHEX, HIF1A, HLA-A, HLA-DMA, HLA-DMB, HLA-DPB1, HLX, HMCN1, HNRNPAB, HNRNPD, HOMER2, HOXA2, HOXC11, HOXD1, HOXD11, HRH2, HS3ST3B1, HSD17B14, HSD17B6, HSD3B7, HSF2BP, HSP90AB1, HSPA9, HSPD1, HTRA1, HYDIN, ICAM1, ICAM2, ID2, ID4, IER2, IFI44, IFI44L, IGDCC4, IGF2, IGFBP4, IGFL2, IHO1, IL11RA, IL1A, IL23A, IL31RA, IL4I1, IMMT, INHBB, INKA2, INO80C, INPP1, INPP4B, IRS2, IRX3, IRX5, ITGA2, ITGA4, ITGA6, JAG1, JAG2, JAZF1, JCAD, JPH1, JPH2, JUNB, KCNMA1, KCNS3, KCTD16, KHDC1, KIF12, KIF18A, KITLG, KLF5, KLHDC8A, KRCC1, KREMEN2, KRT23, KRT32, KRT34, KRT81, KRTAP1-1, KRTAP4-8, LAD1, LAMC2, LBX2, LCN2, LETMD1, LGALS3, LHFPL2, LHFPL6, LINGO2, LIPG, LIPH, LITAF, LMCD1, LOX, LOXL4, LPCAT1, LPCAT2, LRFN5, LRP1, LRRC3, LRRC31, LRRC32, LRRC4C, LRRC61, LRTM1, LSP1, LUC7L, LUM, LY6E, LY96, LYNX1, LYPD6B, LYRM9, MAF, MALT1, MAP1A, MAP2, MAP3K7CL, MAPK13, MAST3, MATN2, MBLAC1, MCAT, MCUB, MCUR1, MDGA1, ME2, MEGF6, MFGE8, MGARP, MGAT5B, MICA, MIMS1, MINDY4, MIPEP, MLKL, MMP2, MMP23B, MMP7, MMP9, MN1, MNX1, MOK, MR1, MRC2, MREG, MRPL39, MRPS6, MSC, MTAP, MTERF3, MXRA8, MYBPC2, MYH15, MYL12A, MYO1F, NANS, NAPG, NAPSA, NARS1, NATD1, NCALD, NCKAP5, NCMAP, NDST1, NEFH, NEK10, NES, NETO2, NEURL3, NFKBIE, NHLRC3, NIBAN1, NID1, NNAT, NOLC1, NOP58, NOS1, NOTCH3, NOVA1, NPAS2, NPC2, NPNT, NPW, NR2F1, NRG1, NRG2, NRG3, NRROS, NTF3, NTF4, NUCLEOLIN, NUDCD1, NUDT14, NUPR1, NXN, NYAP2, ODC1, OLFML3, OR7D2, ORAI3, P2RX6, P4HA3, PA2G4, PAK1IP1, PALM, PARD6G, PARP12, PARVB, PAX6, PBX4, PCDH17, PCOLCE2, PCSK5, PDCD11, PDCD2, PDCD2L, PDE4D, PDGFRB, PDGFRL, PDLIM1, PDLIM2, PDLIM3, PDPN, PDSS1, PDXK, PF4V1, PGAM5, PGAP4, PGCKA1, PHKG1, PID1, PITPNC1, PITX3, PLAAT1, PLAU, PLAUR, PLCG2, PLCH2, PLCXD2, PLEKHG4B, PLIN2, PLPPR2, PLS1, PLTP, PMAIP1, PMM2, PNO1, PNP, PNPT1, POGLUT3, POLD4, POLR1G, POLR3G, POU3F3, POU5F1, PPAT, PPP1R14B, PPP1R14C, PPP1R35, PPP4R1, PRAME, PRCD, PREX2, PRKCE, PRKG2, PROSER2, PRUNE2, PSCA, PSG1, PSG2, PSG5, PSG7, PSG9, PSIP1, PSMD13, PSMD2, PSORS1C1, PSPC1, PTCHD4, PTGER1, PTGER3, PTGES2, PTGR3, PTH1R, PTP4A3, PTPRB, PTPRD, PTPRS, PTX3, PUS1, PXYLP1, QTRT2, RAB31, RALBP1, RAPGEF5, RARB, RASD1, RASD2, RASGRF2, RASGRP3, RASSF6, RASSF8, RBM19, RBM22, RBM28, RCAN3, RCN3, RDH10, RELB, RELCH, RGL1, RGMA, RGS14, RHEX, RIC3, RINL, RND2, RNF144B, RORA, RRP36, RTN4R, RUVBL1, RYR3, S100A3, S100A4, S1PR1, SAA1, SAA2, SACK1B, SAFB, SAMD14, SAMD15, SAMD3, SAMD9, SATB1, SCAMP5, SCD, SCEL, SCG2, SCIN, SCN2A, SCN9A, SDR42E1, SEC14L6, SEH1L, SELPLG, SEMA6A, SEMA7A, SERINC2, SERPINB8, SET, SFRP1, SGIP1, SGK1, SGPP2, SHC2, SHISA4, SHOX2, SIPA1L2, SKAP1, SLAMF7, SLBP, SLC14A1, SLC17A3, SLC1A3, SLC22A17, SLC25A33, SLC25A41, SLC2A10, SLC2A3, SLC35F3, SLC35G2, SLC48A1, SLC49A3, SLC5A3, SLC66A2, SLC6A16, SLC6A6, SLC7A14, SLC7A5, SLCO2A1, SLCO3A1, SLIT2, SLK, SMCHD1, SMCO3, SMCO4, SMIM24, SMOC1, SMPD1, SMPDL3B, SNAP25, SNCA, SOCS2, SOD3, SOX17, SPAG17, SPATA6L, SPATS2, SPINK1, SPINT1, SPIRE1, SPON1, SPON2, SRGN, SRM, SSC5D, SSX2IP, ST8SIA1, STAT4, STC2, STK33, STK39, STMN3, STOM, STON1-GTF2A1L, STON2, STOX2, STX11, SUGCT, SULT1C4, SULT2B1, SUPT16H, SUSD4, SVEP1, SYBU, SYNGR1, SYNPO, SYT12, TAF1B, TAF4B, TAF5, TAPBPL, TCF21, TESC, TFAP2A, TFAP2B, TFB2M, TFCP2L1, TFF3, TFPI2, TG, THBS2, THNSL2, THOC1, THY1, TIGD6, TIMM29, TLX3, TMEM106C, TMEM154, TMEM156, TMEM163, TMEM200A, TMEM220, TMEM233, TMEM253, TMEM38A, TMEM40, TMEM45A, TMEM8B, TMEM92, TMPRSS7, TNFRSF11B, TNFSF15, TNIP2, TOM1L2, TOMM40, TOX3, TP53I11, TPM2, TRABD2B, TRAF1, TRAM1, TRIM22, TRIM55, TRIM7, TRIM71, TRPM4, TSPAN33, TSR3, TTC39C, TTC4, TTC6, TTLL10, TTR, TXK, TXNL1, TXNL4A, TYMS, UBA5, UBD, UBE2L6, UBE2M, UBE2S, UCP2, UGT2B7, UNC5B, UNC5D, UNCX, UPK1B, UPK2, UPK3BL1, USP14, UTP3, UTP6, VAMP1, VAV3, VGF, VSIR, VWA1, VWCE, WBP2NL, WDR3, WDR43, WFS1, WIPI1, WNT10A, WNT7A, XRCC5, YBX3, YES1, YRDC, ZBTB44, ZFP36L2, ZG16B, ZNF20, ZNF24, ZNF296, ZNF415, ZNF486, ZNF492, ZNF578, ZNF717, ZNF724, ZNF92, ZP1, ZP3

Column: DataSheet1.xlsx-Supplemental_Table_S13-Gene_ID; DataSheet1.xlsx-Supplemental_Table_S13-Symbol
Caption: Click here for additional data file
Genes (205): ABHD3, ACAA2, ADNP2, AFG3L2, ALPK2, ANKRD12, ANKRD29, ANKRD30B, AQP4, ARHGAP28, ARK2C, ARK2N, ASXL3, ATP5F1A, ATP8B1, ATP9B, B4GALT6, BCL2, C18orf21, C18orf32, C18orf54, CABLES1, CABYR, CCBE1, CCDC102B, CCDC68, CD226, CDH2, CELF4, CEP192, CEP76, CFAP53, CHMP1B, CHST9, CIDEA, CLUL1, CNDP2, COLEC12, CTAGE1, CTDP1, CTIF, CXXC1, CYB5A, DLGAP1, DOK6, DSC2, DSC3, DSEL, DSG2, DSG3, DTNA, DYM, ELAC1, ELP2, EMILIN2, ENOSF1, EPB41L3, EPG5, ESCO1, FBXO15, FECH, FHOD3, GALNT1, GAREM1, GATA6, GNAL, GREB1L, HAUS1, HDHD2, HMSD, HSBP1L1, IER3IP1, IMPA2, IMPACT, INO80C, KATNAL2, KCTD1, KDSR, KIAA1328, KLHL14, LAMA1, LAMA3, LDLRAD4, LIPG, LMAN1, LPIN2, MALT1, MAPRE2, MBD1, MBD2, MBP, ME2, METTL4, MEX3C, MIB1, MIMS1, MOCOS, MPPE1, MTCL1, MYL12A, MYL12B, MYO5B, MYOM1, NAPG, NARS1, NDC80, NDUFV2, NEDD4L, NETO1, NFATC1, NOL4, NPC1, ONECUT2, OSBPL1A, PARD6G, PHLPP1, PIAS2, PIEZO2, PIGN, PIK3C3, PMAIP1, POLI, PPP4R1, PRELID3A, PSMG2, PSTPIP2, PTGR3, PTPN2, PTPRM, RAB12, RAB27B, RAB31, RALBP1, RBBP8, RBFA, RELCH, RIOK3, RMC1, RNF125, RNF138, RNF152, RNMT, ROCK1, RPL17-C18orf32, RPRD1A, RTTN, SALL3, SEC11C, SEH1L, SERPINB2, SERPINB7, SERPINB8, SETBP1, SIGLEC15, SKA1, SLC14A1, SLC14A2, SLC35D4, SLC39A6, SLC66A2, SMAD2, SMAD4, SMAD7, SMCHD1, SNRPD1, SOCS6, SPIRE1, SS18, STARD6, TAF4B, TCF4, TGIF1, THOC1, TIMM21, TMEM200C, TMX3, TNFRSF11A, TPGS2, TRAPPC8, TSHZ1, TTC39C, TTR, TUBB6, TWSG1, TXNL1, TXNL4A, TYMS, USP14, VAPA, VPS4B, WDR7, YES1, ZBTB14, ZBTB7C, ZCCHC2, ZNF236, ZNF24, ZNF396, ZNF397, ZNF407, ZNF516, ZNF519, ZNF521, ZNF532, ZSCAN30
